Source: Rummagene, which extracts columns of genes from supplementary tables. Genes are given as human symbols even where the study used another organism, and not in the table's order.

Genes (14): C1QTNF2 DIXDC1 FARSA FHIP2B GDPD5 H1-3 KCNAB2 ODAD1 PDK2 PRH1 RPRD1A TBX5 TMEM116 VDAC1
Column: CAS-115-83-s001.docx-1-Gene_ID

Genes (16): C1QTNF2 DIXDC1 FARSA FHIP2B GDPD5 H1-3 IGL KCNAB2 MTARC2 ODAD1 PDK2 PRH1 RPRD1A TBX5 TMEM116 VDAC1
Column: CAS-115-83-s002.xlsx-Sheet1-NAME

Paper: PMC10823280
